Source: Rummagene, which extracts columns of genes from supplementary tables. Genes are given as human symbols even where the study used another organism, and not in the table's order.

Genes (32): ABCB8, ABCC3, ACADS, ACP1, ALDOB, ANAPC5, BCL10, C8A, CAMP, CD1D, CD44, CYP4A11, EPHX2, GBP1, GIMAP5, HMOX2, HP, HRG, IGSF8, ITIH2, LEP, LTB, LTB4R, OAS1, PHYH, PLG, SELP, SERPING1, TAP2, TNFAIP6, TNXB, WARS2
Column: 1471-2164-7-298.nxml--Gene
Caption: damages the liver and there is heritable variation in facial eczema resistance in cattle [1**2**]  SNP allele frequencies and associations with measured traitsANAPC5HMOX2ITIH2TNFAIP6ITHI5ABCB8SELPCAMPCD1DLTB4RBCL10GBP1C8AHRGLTBABCC3OAS1SERPING1IGSF8TAP2HPCYP4A11CD44GIMAP5PLGEPHX2ALDOBACADSPHYHWARS2LEPACP1TNXB

Genes (5): BCL10, C8A, GBP1, HRG, OAS1
Column: 1471-2164-7-298-S5.doc-0-Gene
Caption: frequencies and association with phenotype calculated. The results are shown in Table 2 and **Additional file 5**  Additional File 5Word document of genotype means for SNP that had nominally significant associations with facial eczema resistance  Click here for file

Genes (13): ABCB8, ABCC3, BCL10, C8A, CAMP, CD1D, GBP1, HRG, LTB, LTB4R, OAS1, SELP, SERPING1
Column: 1471-2164-7-298-S7.xls-Disease_1-Unnamed_1
Caption: instructions. The full list of multiplexed genotyped SNPs and primers used is available in **Additional file 7**  Additional File 7Excel spreadsheet listing all non-synonymous SNPs genotyped through resource animals and assay conditions  Click here for file

Genes (8): CD1D, CD44, CYP4A11, GIMAP5, HP, IGSF8, OAS1, TAP2
Column: 1471-2164-7-298-S7.xls-Disease_2-GENE_NAME

Genes (5): ANAPC5, HMOX2, ITIH2, ITIH5, TNFAIP6
Column: 1471-2164-7-298-S7.xls-Fertility-GENE_NAME

Genes (9): ACADS, ACP1, ALDOB, EPHX2, LEP, PHYH, PLG, TNXB, WARS2
Column: 1471-2164-7-298-S7.xls-Yield-GENE_NAME

Paper: PMC1684264
